Source: Rummagene, which extracts columns of genes from supplementary tables. Genes are given as human symbols even where the study used another organism, and not in the table's order.

Genes (11): AFF3, CCL21, CD226, CD40, CTLA4, IL2RA, IL2RB, KIF5A, PRKCQ, PTPN22, STAT4
Column: ard-69-08-1548.nxml--Gene; ard-69-08-1548.nxml--Unnamed_1
Caption: literature, or were requested by personal communication from the relevant primary investigator (online supplementary **table 3**)  Meta-analysis of previously published allele frequency data together with data from our study—AutoCureGeneCTLA4IL2RBCD226AFF3KIF5AIL2RAPTPN22CCL21TRAF1/C5PRKCQCD406q23IL2/IL21STAT4

Paper: PMC2938898
